Paper: PMC7212295 (part 7 of 11)
Source: Rummagene, which extracts columns of genes from supplementary tables. Genes are given as human symbols even where the study used another organism, and not in the table's order.

Column: 9426204.f12.xlsx-A_Biological_Process-Unnamed_159
Caption: Supplementary Table 3: sequences of primers used for RT-qPCR  Click here for additional data file
Genes (10): APC, ZNF462, CREB1, ZNF615, PKD2, RNF20, HDAC2, ZFP14, YTHDC1, ZKSCAN3

Column: 9426204.f12.xlsx-A_Biological_Process-Unnamed_160
Caption: Supplementary Table 3: sequences of primers used for RT-qPCR  Click here for additional data file
Genes (10): NUP35, SATB1, ATF7IP, TASP1, PHF21A, BCLAF1, PEAK1, PCGF5, MYSM1, TAOK1

Column: 9426204.f12.xlsx-A_Biological_Process-Unnamed_161
Caption: Supplementary Table 3: sequences of primers used for RT-qPCR  Click here for additional data file
Genes (10): HDAC8, TRIM35, TCEAL5, ZNF217, CTDSP2, CCN1, MAP3K2, OSM, SBNO1, RIPK1

Column: 9426204.f12.xlsx-A_Biological_Process-Unnamed_162
Caption: Supplementary Table 3: sequences of primers used for RT-qPCR  Click here for additional data file
Genes (10): ARNT2, SSBP2, ZNF429, ELP2, FAS, BMP2K, ZNF8, KLF10, NFIL3, ZNF304

Column: 9426204.f12.xlsx-A_Biological_Process-Unnamed_163
Caption: Supplementary Table 3: sequences of primers used for RT-qPCR  Click here for additional data file
Genes (10): BIRC5, TAF15, NDP, ZNF549, ELP4, RNF2, MRTFB, TCEAL4, TEK, METAP1

Column: 9426204.f12.xlsx-A_Biological_Process-Unnamed_164
Caption: Supplementary Table 3: sequences of primers used for RT-qPCR  Click here for additional data file
Genes (10): PPM1F, ZNF423, GRHL1, ZFP28, PPP1R12A, TARDBP, ZNF546, PIK3C3, NFYA, TCEAL3

Column: 9426204.f12.xlsx-A_Biological_Process-Unnamed_165
Caption: Supplementary Table 3: sequences of primers used for RT-qPCR  Click here for additional data file
Genes (9): SAMD4A, ZNF304, APBB2, ZNF300, ZNF354B, BCLAF1, ATRX, GRHL2, RAB1A

Column: 9426204.f12.xlsx-A_Biological_Process-Unnamed_166
Caption: Supplementary Table 3: sequences of primers used for RT-qPCR  Click here for additional data file
Genes (8): MAPK14, NFIL3, ZNF300, PRKAA1, BRD7, FOXR2, IVNS1ABP, VEZF1

Column: 9426204.f12.xlsx-A_Biological_Process-Unnamed_167
Caption: Supplementary Table 3: sequences of primers used for RT-qPCR  Click here for additional data file
Genes (8): ATOH8, HEYL, SMAD2, PRKAA2, ZNF420, SRSF10, P2RX7, ETV1

Column: 9426204.f12.xlsx-A_Biological_Process-Unnamed_168
Caption: Supplementary Table 3: sequences of primers used for RT-qPCR  Click here for additional data file
Genes (7): CAMK4, PER3, TBX20, TFAP2A, SENP1, ROCK2, RUNX1T1

Column: 9426204.f12.xlsx-A_Biological_Process-Unnamed_169
Caption: Supplementary Table 3: sequences of primers used for RT-qPCR  Click here for additional data file
Genes (8): NFIA, NRIP1, POU2F1, SFPQ, ZNF585A, ZNF660, ASB11, KRAS

Column: 9426204.f12.xlsx-A_Biological_Process-Unnamed_170
Caption: Supplementary Table 3: sequences of primers used for RT-qPCR  Click here for additional data file
Genes (8): TGFB2, GLRX, BRD7, ELF1, MAP3K2, BRPF1, ERCC6, NFIB

Column: 9426204.f12.xlsx-A_Biological_Process-Unnamed_171
Caption: Supplementary Table 3: sequences of primers used for RT-qPCR  Click here for additional data file
Genes (8): PPM1D, FNIP2, DENND4A, ZNF217, HMGA2, CREB1, TAF3, ARNT2

Column: 9426204.f12.xlsx-A_Biological_Process-Unnamed_172
Caption: Supplementary Table 3: sequences of primers used for RT-qPCR  Click here for additional data file
Genes (7): EPHX2, ESRRG, FOXB1, ASB15, KIAA1958, RBL1, MTA3

Column: 9426204.f12.xlsx-A_Biological_Process-Unnamed_173
Caption: Supplementary Table 3: sequences of primers used for RT-qPCR  Click here for additional data file
Genes (7): HMGA2, INHBA, FRK, NFYA, RUNX1T1, MAPK9, TFDP1

Column: 9426204.f12.xlsx-A_Biological_Process-Unnamed_174
Caption: Supplementary Table 3: sequences of primers used for RT-qPCR  Click here for additional data file
Genes (7): ACVR1C, ESR1, ELP2, ESRRG, ZNF189, TFDP2, CCNT2

Column: 9426204.f12.xlsx-A_Biological_Process-Unnamed_175
Caption: Supplementary Table 3: sequences of primers used for RT-qPCR  Click here for additional data file
Genes (7): ATF7IP, PHOX2B, CCNT1, ELP4, IRF4, CAND1, INHBA

Column: 9426204.f12.xlsx-A_Biological_Process-Unnamed_176
Caption: Supplementary Table 3: sequences of primers used for RT-qPCR  Click here for additional data file
Genes (6): SMARCE1, TRAF6, GRHL1, PRDM5, PTPRZ1, ESR1

Column: 9426204.f12.xlsx-A_Biological_Process-Unnamed_177
Caption: Supplementary Table 3: sequences of primers used for RT-qPCR  Click here for additional data file
Genes (7): BMP5, GRHL2, CLK4, IRF8, PHKG2, UBP1, KLF8

Column: 9426204.f12.xlsx-A_Biological_Process-Unnamed_178
Caption: Supplementary Table 3: sequences of primers used for RT-qPCR  Click here for additional data file
Genes (7): MAPK1, NR4A2, ZNF33B, ITGA6, UBE2D1, PHOX2B, HEYL

Column: 9426204.f12.xlsx-A_Biological_Process-Unnamed_179
Caption: Supplementary Table 3: sequences of primers used for RT-qPCR  Click here for additional data file
Genes (6): CENPF, IRF6, FEM1C, BMP4, NUCKS1, FOXR2

Column: 9426204.f12.xlsx-A_Biological_Process-Unnamed_180
Caption: Supplementary Table 3: sequences of primers used for RT-qPCR  Click here for additional data file
Genes (7): PER3, MET, MAFB, NR4A1, DCAF10, PRDM2, HEYL

Column: 9426204.f12.xlsx-A_Biological_Process-Unnamed_181
Caption: Supplementary Table 3: sequences of primers used for RT-qPCR  Click here for additional data file
Genes (7): CENPF, GTF2A2, CXCL10, CDK6, NFIA, FNIP2, RORA

Column: 9426204.f12.xlsx-A_Biological_Process-Unnamed_182
Caption: Supplementary Table 3: sequences of primers used for RT-qPCR  Click here for additional data file
Genes (7): HDAC2, ATE1, RGCC, NFIB, NFIA, AHR, CNOT7

Column: 9426204.f12.xlsx-A_Biological_Process-Unnamed_183
Caption: Supplementary Table 3: sequences of primers used for RT-qPCR  Click here for additional data file
Genes (7): USP25, RORB, CAMK4, RGCC, SP1, BRMS1L, NUFIP1

Column: 9426204.f12.xlsx-A_Biological_Process-Unnamed_184
Caption: Supplementary Table 3: sequences of primers used for RT-qPCR  Click here for additional data file
Genes (6): BAMBI, RLIM, SP1, USP16, NR3C1, CDC42BPB

Column: 9426204.f12.xlsx-A_Biological_Process-Unnamed_185
Caption: Supplementary Table 3: sequences of primers used for RT-qPCR  Click here for additional data file
Genes (5): CDC42BPA, SP3, FGF2, ZNF217, NR2C2

Column: 9426204.f12.xlsx-A_Biological_Process-Unnamed_186
Caption: Supplementary Table 3: sequences of primers used for RT-qPCR  Click here for additional data file
Genes (7): LOXL2, TRIM37, DLL1, KIAA1958, ZNF536, MAFF, PTPN13

Column: 9426204.f12.xlsx-A_Biological_Process-Unnamed_187
Caption: Supplementary Table 3: sequences of primers used for RT-qPCR  Click here for additional data file
Genes (7): TAF4B, SLC26A9, HOXA10, TAF3, LRP6, PTPN14, ZFP28

Column: 9426204.f12.xlsx-A_Biological_Process-Unnamed_188
Caption: Supplementary Table 3: sequences of primers used for RT-qPCR  Click here for additional data file
Genes (7): ZNF354B, LHX4, ANKAR, FRK, YY1, MAPK10, ZNF655

Column: 9426204.f12.xlsx-A_Biological_Process-Unnamed_189
Caption: Supplementary Table 3: sequences of primers used for RT-qPCR  Click here for additional data file
Genes (6): NRIP1, NAB1, ZNF776, ZFP36, CUL4A, FGF10

Column: 9426204.f12.xlsx-A_Biological_Process-Unnamed_190
Caption: Supplementary Table 3: sequences of primers used for RT-qPCR  Click here for additional data file
Genes (6): ZNF534, CDC5L, BMPR1A, PRDM5, SNRK, HMGN5

Column: 9426204.f12.xlsx-A_Biological_Process-Unnamed_191
Caption: Supplementary Table 3: sequences of primers used for RT-qPCR  Click here for additional data file
Genes (6): UBP1, MGAT4A, KDM5A, ZNF564, ACVR2A, SP140L

Column: 9426204.f12.xlsx-A_Biological_Process-Unnamed_192
Caption: Supplementary Table 3: sequences of primers used for RT-qPCR  Click here for additional data file
Genes (6): ZNF532, KLF7, BMP10, EOMES, CTH, NUCKS1

Column: 9426204.f12.xlsx-A_Biological_Process-Unnamed_193
Caption: Supplementary Table 3: sequences of primers used for RT-qPCR  Click here for additional data file
Genes (6): THRB, PRDM2, KLF5, SSU72, ASB4, MYD88

Column: 9426204.f12.xlsx-A_Biological_Process-Unnamed_194
Caption: Supplementary Table 3: sequences of primers used for RT-qPCR  Click here for additional data file
Genes (6): RBM27, ONECUT2, ASB5, RORA, ATP1B4, ASXL2

Column: 9426204.f12.xlsx-A_Biological_Process-Unnamed_195
Caption: Supplementary Table 3: sequences of primers used for RT-qPCR  Click here for additional data file
Genes (6): ARID5B, HP1BP3, PTPN5, LPIN1, AHR, ONECUT1

Column: 9426204.f12.xlsx-A_Biological_Process-Unnamed_196
Caption: Supplementary Table 3: sequences of primers used for RT-qPCR  Click here for additional data file
Genes (6): ONECUT1, SSBP2, METAP1, FOXP1, SIX1, RORB

Column: 9426204.f12.xlsx-B_Cellular_Component-Genes
Caption: Supplementary Table 3: sequences of primers used for RT-qPCR  Click here for additional data file
Genes (240): KDM5A, STXBP5, PAXIP1, INSR, SRP19, SEC24A, CRCP, NUF2, POLR2M, LARP4, FZD5, ANP32E, THOC2, BLOC1S2, SMARCAD1, RNF20, GABRA2, GRIN2A, WDHD1, COX18, CRHBP, MIA2, MYBPC1, MAP10, NUFIP2, KCNQ3, NEBL, YY1, AGO3, SNTG2, APOOL, COL14A1, PRPF40A, NHLRC3, CYB5B, NLGN1, CASP10, VCAM1, CALCRL, OSBPL3, DNAL1, SCN2A, RASA4, ABCC9, RAB4A, SART3, COA4, GRIA2, SKIC3, PEX3, SF3B3, KIF5C, YAP1, DST, ZMYM2, ERP44, NUDT21, POLR2D, PRDX3, PCSK1, CD40, PLG, TUBGCP4, NAA50, CACNB2, MRPL42, MT-ATP6, FLRT3, RAB27B, CCNT2, PXT1, TRMT10C, FYCO1, ANK3, NEDD1, TENT4A, WIPF1, KCMF1, SAMD9L, TMX3, ARFGEF1, RAB27A, ITGB1, ATP1B4, KLF8, WDR37, APC, CPEB3, TMED3, ATP5MC1, MCTP1, PIK3C3, P2RX7, CBL, ITGAM, PIWIL2, HADHB, IVNS1ABP, LMAN1, DCT, KNTC1, POLR1B, CYBB, CHEK1, SFPQ, PEX2, DYNC2LI1, COX15, ING5, TOP2A, PCYOX1, AHCTF1, VPS4A, BDP1, PEX19, AMACR, ITGB3, SLMAP, ULK2, SCARB2, DHX33, CXADR, PMPCB, PCGF5, KMT2A, PSEN1, LSM11, TENM1, KLHL18, HAUS3, EHD4, SNRPD1, ATP8A1, ERMN, GAD1, RAD21, MRPS14, ACVR1, SGIP1, TLR8, MRPL3, GTF2A1, SERP1, CBX5, ATP2A2, MDC1, ASB4, SLC35B3, SCO1, TRAM1, DYRK3, COIL, HLA-DPB1, SH3GLB1, TRIM32, MYO9A, PHC2, KCNQ5, CLIC5, DSN1, ABTB2, SMARCE1, GOLGA6D, SERPINB10, TMED2, MED4, ATP6V1C1, ASAH1, USP8, ACBD5, SYVN1, CYRIB, NUFIP1, RAB30, HMBOX1, NOP58, CCDC14, ATXN1, ZYG11B, LIMA1, IPO11, TUBAL3, CAV2, ZFP36, NUGGC, APP, RPP14, ORC6, ANLN, ANAPC1, SHANK2, RRP8, PSMC4, RAB3B, FUNDC2, RPL36A-HNRNPH2, PPIL1, C2CD5, EEF1A1, ASH2L, CLU, RAB39A, SMU1, GRID2, SET, DMGDH, NDUFB5, PKHD1, GJC1, NSF, CDC50A, SPPL2A, SESTD1, RBBP4, MAN2A1, HDAC2, DNAJC19, IMPACT, BARD1, AGO1, TBL1XR1, HELLS, MEI4, DLC1, STX7, TICAM2, POLR1F, C8A, RAB10, CREB1, CATSPER2, AKAP6, TFRC, DLG2, CECR2, MCFD2, PSMD10, CUL4A, ACTN1, PHF20

Column: 9426204.f12.xlsx-B_Cellular_Component-Unnamed_5
Caption: Supplementary Table 3: sequences of primers used for RT-qPCR  Click here for additional data file
Genes (239): TBK1, MPPE1, GRM1, SPPL2A, GOLIM4, GTF2A2, RPL36A-HNRNPH2, UTP6, RAB27A, TENM1, TPM3, GABRA1, ANK3, HLA-DQB1, ATL3, HLA-DPB1, CLEC4C, GDI2, USP6, ALKBH1, CNTN1, SGCD, SNX4, NF1, BNIP3, RPL37A, TMEM33, PLEKHH2, SIGLEC14, ZC3H15, SEC24A, ORC2, BRCA1, ANXA11, RHOT1, ANP32E, HOXC10, SMARCAD1, TIA1, DAAM1, PPP1R12A, COL9A1, ATP8A1, CCNT2, DICER1, SYT2, NR5A2, FKRP, DPYSL3, RCC2, CEP350, SCOC, STEAP2, PRND, SCO1, LIG4, RPP14, TBC1D5, CLU, MBD5, VPS4A, ABI2, SLC11A2, ATP11B, SLC35B3, GRID2, PEX5L, PRPF38A, CPEB2, ASAH1, CBX4, INSR, SYVN1, GRIN3A, MRPL42, NCKAP5L, TIMM17A, RBBP4, TOP2A, WIPF1, CD160, ITGB1, ULK1, GOLGA6D, CYRIB, GAD2, RPS24, GOLGA8J, AKNA, FAS, PARM1, MECP2, GSTK1, ASH2L, ONECUT2, CACNG8, SNRPD3, RGS17, FZD5, MYH10, PSMD1, POLR1F, SESTD1, COL14A1, MED6, AP2B1, GNL3L, DYRK3, NEK10, MSL3, SPOP, HP1BP3, LARP4, SF3B3, AKAP6, ACOX1, APAF1, SF3B1, CCNT1, B2M, NLGN1, CBX5, MCFD2, FAP, TUBAL3, FYCO1, NRCAM, LTF, CPSF7, NLGN2, ANGPT1, TRIM72, POLR2M, DZIP3, CHEK1, RDH10, CETN3, POLR3A, AGO3, BRD1, CLASP2, JMJD1C, ATP6V1C2, WIPF2, RTF1, SMARCC1, GABRB3, MAK16, IDH1, AP4E1, MOAP1, RAB27B, TYRP1, ACTR8, GTF2A1, DLC1, CNTF, HLA-A, CNOT7, ISCA2, MPC1, CENPF, CRCP, AHCTF1, CAPN2, PI4K2A, PHC2, TNKS2, PRPF40A, PHF20, ANKLE2, NOP58, TUBB, TRPC4, TPR, STAG2, PCDH7, CORO1C, PEX2, KLHL15, ASB4, VCAM1, GOSR1, TMED3, APP, VCAN, RAB30, IFIT5, DLG2, SNRPD1, NUFIP1, PAXIP1, AGO1, CHIC2, COBL, RAB4A, ANKAR, PKD2, MAP10, ITGAM, NUCKS1, SSX2IP, COA4, NLN, SNRPE, GJA1, ATRX, DCAF12L2, MAN2A1, KIF14, PCGF3, ATP5F1A, HAUS2, HSPA2, PRDM5, SLC39A6, RAP2B, NUF2, TICAM2, TRDN, DYNLL2, NUFIP2, PIK3C3, GNAI1, TRAF6, LMAN2L, NDUFAB1, TFRC, ESR1, ITGAV, KIF3A, MMS22L, POLR2F, CKAP2L, PRDX3, MRPS14, C2CD5, LMOD2, SLC35B4

Column: 9426204.f12.xlsx-B_Cellular_Component-Unnamed_6
Caption: Supplementary Table 3: sequences of primers used for RT-qPCR  Click here for additional data file
Genes (216): PRND, ONECUT2, IDI1, CCDC14, NCAPG2, CDC5L, SPOPL, CTNNA3, VPS53, GTF2A2, TLR3, AFF4, POLR3K, SNRPB2, LPAR1, RAE1, F2R, SCOC, FBLIM1, ACTR8, KCNQ3, PTPRN2, FASTKD2, BRCA1, TMED5, AGO1, SF3B3, CTSS, CXCR4, CLDN1, QPCT, SCN2A, KNTC1, SMARCAD1, ATP5MC1, WDR41, RPRD2, AIFM1, KCNC2, FZD5, CD109, BIRC5, HSP90B1, ANK3, TXNL4A, SNRPE, NUFIP2, RNF2, DNAJC13, BRPF1, SHISA9, SEC24A, GNAI3, RPS24, NEK1, AEBP2, BIRC2, MAP3K7, GNAI1, TBC1D5, NUFIP1, ATP8A1, CYBB, CACNG8, IKZF1, ZFP36, KIF14, HLA-A, ELP2, POLR3D, RASAL2, ITGAM, LMAN2L, BNIP3L, MRPS22, APAF1, MPC1, CDH11, HELLS, CNIH1, SLFN11, THUMPD3, CETN3, KIF11, FGL2, NUCKS1, DONSON, TFRC, COX18, UHMK1, KLHL4, MDC1, ITLN1, WIPF2, LPCAT1, APP, SMARCA2, CALM3, SIN3B, B3GALT6, PSEN1, TRIM5, NDUFB5, KIF26B, ABCD2, AKAP13, DLC1, THRB, PIK3C3, CPEB4, AP2B1, GOLGA8N, GOLGA6D, TGFB2, VCAM1, BNIP3, DCTN4, TMBIM4, NSMCE2, RPL37A, VPS4A, SNRPD3, TNRC6A, PLRG1, ITGB3, KPNB1, UCHL5, HMGB1, GDI2, SDC2, CD93, GPATCH2, NEDD9, NEBL, CCNT1, MRPS23, NUP205, RPA1, TICAM2, RAB23, LSM11, HHIP, CEP120, NLN, MYL1, MFF, IFIT5, ANTXR1, RIPK1, RAB27A, CXADR, PEX13, TRAF6, CBX5, CBX4, TMCC1, PRPF40A, SLC35B4, RCC2, NDUFS1, TXNDC12, GRIN2B, ITGAV, SART3, CPSF6, GABRR2, GOSR1, SNTG1, POU2F1, NFAM1, PIKFYVE, SNRPD1, ZSWIM6, SGIP1, SURF6, SLAIN2, SERP1, SCO1, DCAF12L2, PPARGC1A, NOX1, LRPPRC, PRKD1, LNPEP, SATB1, NUF2, IDH1, STXBP3, HLA-DQB1, SFPQ, WDR36, HLA-DPB1, RGMB, ATRX, BMPR1A, MPV17L, TAF4B, SPPL2A, MAP3K5, KCNB1, AP4E1, POLR2F, ACVR1C, MRPL2, MYO10, WIPF1, GFM1, RAB4A, PBRM1, APPL1, RAB27B, SAMD8, CHIC2, DNAJC15, AKAP6, DICER1

Column: 9426204.f12.xlsx-B_Cellular_Component-Unnamed_7
Caption: Supplementary Table 3: sequences of primers used for RT-qPCR  Click here for additional data file
Genes (188): SMARCA2, SGCB, ELP4, NR3C1, ITGB3, SLC35B4, SIGLEC14, APC, KIF11, EGFR, BIRC5, NIPBL, WIPF1, TPM3, KLHL11, CHRDL1, SURF4, GDI2, PEX2, NUFIP1, SGIP1, UCHL5, SCAF8, UQCC2, DISC1, PEX19, POLR3E, KIF14, TFDP1, SPTBN2, BICD1, POLR2D, RBBP4, AP4E1, FUNDC2, PRLR, TES, PKD2, CXADR, FBLIM1, THBS4, CDH8, WDR77, SNRPE, SETD2, NSMCE2, PSEN1, RNF19B, LPCAT1, STXBP3, MRPS21, CRHBP, IDH1, WDR37, AGL, SHANK2, SNRPD3, RAB6A, NUCKS1, THRB, NSUN3, HAUS3, LMAN2L, CYBB, C2CD5, HLA-A, LIPA, TMED7-TICAM2, FAIM2, SAMD8, TENM1, SNRPB2, TIMM17A, PHKG2, SHISA9, STARD3NL, SNAI1, MTF2, CD9, PPP1CB, RAB39A, HOXC10, ATP2B4, LLGL1, NUFIP2, TAF3, YY1, STX7, UBD, NEDD1, RAB23, DICER1, AQP2, CALM3, MYL1, GRIN2A, KERA, ACTN1, MFN2, RPAP2, EIF2AK2, TIMP2, TMED3, KAT6B, ATRX, KLHL24, SPPL2A, ACSM2A, TFRC, TYRP1, KIF5B, MRPL19, RPA1, MT-ATP8, WIPF2, CXCR4, GOLGA8A, KCNC2, NRCAM, CD36, SMARCAD1, NUGGC, ANTXR1, HNRNPR, TPR, ALOX15, TXNL4A, ACBD5, WDR41, HSPA5, LIG4, PRND, ROCK2, CISD1, SYAP1, WIPI2, PRPF40A, IDE, LMOD2, SF3B1, OIP5, EIF4E, DCAF10, CNIH1, GCNT1, QPCT, NRSN1, B2M, AKAP6, MAOA, PA2G4, SURF6, RPL35A, CBX5, UTP25, IFIT5, CEP120, SLC11A2, APOOL, GOLIM4, TARBP2, ACER3, SYNPO2, PLEKHH2, GOSR1, RDX, GABRB2, LARP4, MRPL17, PRCP, BRMS1L, AFF4, ANGPT1, BRCA1, SLC2A3, YBX3, SCAMP1, LRPPRC, KAT6A, COX18, CETN3, AIFM1, PHF20, SNRPD1, CSTF2, TLR3, ATP8A1, GPATCH2

Column: 9426204.f12.xlsx-B_Cellular_Component-Unnamed_8
Caption: Supplementary Table 3: sequences of primers used for RT-qPCR  Click here for additional data file
Genes (152): SLC11A2, SGMS2, TFRC, HLA-DPB1, BACH1, CEP120, TIRAP, CD93, TMED2, ATRX, CTSS, ATP8A1, GCNT1, ABCB10, GOLGA8J, IFIT5, ADAM22, LIPA, GNS, PKD2, TAPBP, EGFR, KIF14, ACTN1, SNRPD3, HMGB1, TIMM17A, HSDL2, GOLGA8A, BICD2, KIF11, PRDM5, PDS5A, AHR, TMED7-TICAM2, ARL1, TUBB, AGL, AEBP2, POLR3A, PRLR, SIRT5, THOC2, SNRPE, KAT6A, LOXL2, RPL9, RNMT, TARBP2, GRIN3A, GAD1, TRIM37, FBXO45, SAMD4A, WDR41, GTF2H5, MTDH, SURF4, DENR, RTF1, RPL35A, ATG5, CD9, UTP14C, PBRM1, FIGNL1, PRPF40A, IKZF1, CALM1, AKAP6, COX11, GABRA1, ATP5F1A, SF3B1, STXBP3, MPV17L2, SHANK2, ANXA11, AP2B1, GABRA4, HSPA5, RRP8, IGF2BP1, HTR2C, DSN1, MYH10, HOXD10, AMACR, TIMP2, TXNL4A, FBLIM1, NIPBL, TRDN, SLC4A4, POLR3F, ZCRB1, GDI2, LIG4, PLRG1, RAB27B, RORA, ANK3, NR3C1, IYD, CLCN3, THRB, CD44, STAG2, SNTB1, RNF2, BNIP3, FPR2, GAS2, PHF7, ITGB3, PSEN1, KIF5C, TRPC4, RAB27A, MYO10, LMOD2, YY1, B2M, BICD1, ALKBH8, SNRPB2, UQCC2, CMTM6, CDH18, MAK16, RDX, PHLDB2, SLC2A3, DCP2, AP4E1, SCLT1, UBQLN1, DCAF4, SSU72, PDGFB, PRCP, DYNLL2, LPCAT1, CCN1, ITGAV, GRIN2B, MRPL19, UHMK1, SCAMP1, PEX3, SEC62, CXCR4

Column: 9426204.f12.xlsx-B_Cellular_Component-Unnamed_9
Caption: Supplementary Table 3: sequences of primers used for RT-qPCR  Click here for additional data file
Genes (146): CACNG8, OPTN, SMARCA2, PKD2, ZFP36, SPIRE1, RAB38, CALM1, FGL2, FGG, CASD1, CLU, NSMCE2, CHEK1, RAB22A, RPL9, COX11, CDH7, CBL, TMED2, NME1, PEX3, ATP11B, CTSS, LSM11, TFDP2, MRI1, ATXN1, TYRP1, ORC2, SIRT5, RHOBTB3, BICD2, ITGB3, DLG2, CENPF, MPPE1, RC3H1, SNRPB2, FYCO1, INSR, RORB, KLHL9, KIF5B, RPRD2, LRP6, ULK1, CSTF2T, RANBP6, CLASP2, PEX2, L2HGDH, ANAPC1, TXNDC16, CLDN1, ARL1, KMT2A, CCSAP, NR3C1, VPS13C, RPL7, HP1BP3, RASEF, GNS, IER3IP1, ZCRB1, PKHD1, HLA-A, TFPI, PSEN1, RPL28, PLRG1, GDI2, POLR3G, SHROOM4, TJP1, GCG, RHOT1, LARP4, PPP1CC, POLR3D, ZC3H15, HLA-DQB1, MFSD8, TSC1, PLD1, FGF13, THOC2, DYNC2LI1, ANO6, ALKBH7, BICD1, DSG1, PRCP, PPWD1, DCAF4, SYNPO2, UTP25, ROR2, PLAUR, LIPA, SNTB2, SNX6, ABCD2, PHKB, CLCN3, SCLT1, TEK, CDC42BPB, PCDH7, PAWR, SNRPD3, F5, GOLGA8J, MRPL17, TMED7-TICAM2, LPCAT1, TMT1A, KIF1C, KERA, LIG4, FBXO32, PPP1CB, NDUFS1, CD302, AP2B1, LMOD2, HMGB1, DLC1, ELOVL2, TMED3, SCN2A, B2M, RNPC3, GOLIM4, HRNR, CHAF1B, PHACTR2, GABRB1, TRIM37, GHITM, RAB27A, SORL1, MECP2, MCU, TAPBP

Column: 9426204.f12.xlsx-B_Cellular_Component-Unnamed_10
Caption: Supplementary Table 3: sequences of primers used for RT-qPCR  Click here for additional data file
Genes (133): CTSS, TRIM5, RPL9, TAPBP, SLC2A3, PEX13, NIPBL, STAG2, CCSAP, SH3GL2, GOLGA8N, SCO1, ACTN1, BACH1, SNRPD3, FRK, RBBP4, LIG4, EDNRA, RAP2B, TXNL4A, XYLT1, TFCP2L1, ADAMTS5, HEBP2, B3GALT6, LPAR1, PABPC1, SLC8A1, RAB27B, CISD2, MPV17L2, MECP2, CD36, MRPL13, SLU7, ATP11B, TMT1A, KBTBD3, KIF11, HIF1A, L2HGDH, MTF2, HLA-DPB1, SYT9, POLR2F, NFYA, GPC5, EIF4E, ACSM2B, UTP14C, BET1, GABRA4, GNAI1, MAP3K7, RAB44, TCP11L1, CTSO, NDUFS1, CLASP2, COBL, ASH2L, GAD2, EEF1A1, CD44, YY1, GABRA3, HMGA2, KIF1C, PDGFB, CLCN3, GRIN2A, CDC42BPA, BTRC, SPPL2A, SHISA9, CDH19, RPL3L, CRHBP, HMGB1, ITGB3, PLAC8, RHOBTB3, VTI1B, PLD1, TMED2, URB2, PPBP, NUP93, RDX, FBXL4, PEX19, RGMB, TEK, LNPEP, HLA-A, POLR1B, F5, DCAF4, WIPI2, SYAP1, ACOX1, NUFIP1, PPP4R2, DSN1, PPP1CB, CYBB, RNPC3, RPA1, CLU, MFSD8, AFF2, DLL1, FPR2, RND3, PPP1CC, EGFR, RABGEF1, SNAI1, SF3B1, MYLK, CBL, MCU, IER3IP1, TTBK2, RPL28, FYCO1, HOXD10, NAMPT, PIK3C3, PLRG1, MED4, ERMN

Column: 9426204.f12.xlsx-B_Cellular_Component-Unnamed_11
Caption: Supplementary Table 3: sequences of primers used for RT-qPCR  Click here for additional data file
Genes (120): CLCN3, PTPN22, GRIN3A, TRIM37, AGBL4, PLG, KIF1C, IDH1, GJA1, SHROOM4, EPN3, SNRPD3, STEAP2, BCAS2, SCAMP1, AFF4, RHOBTB3, RPL3L, PURA, RPAP2, LRP6, KIF5C, JUNB, PLD1, SF3B1, ATP2C1, TSC1, SERP1, MFF, DNAJC3, TOPBP1, MCU, ACTN1, GLIPR1, SMARCAD1, RPL9, PRCP, STK10, SLC2A3, HMGA2, RAB23, KLHL5, ATG5, TAPBP, EGFR, TTBK2, ZC3H15, SORL1, PSEN1, WIPI2, IQGAP2, CORO1C, MAPK14, BIRC5, RAB6A, PPP4R2, AP2B1, NAMPT, PKHD1, HLA-DQB1, RAD21, KIF3A, MANEA, STS, CENPF, CRHBP, OIP5, PPP1CC, GLS, NFATC2, GABRA3, GPC4, TMEM165, CHEK1, SNX2, RPL28, AKAP13, ARB2A, KATNAL1, ALKBH1, FYCO1, RPL7, KPNB1, AICDA, VSTM5, TMED5, NDUFC2-KCTD14, RAB27B, CAND1, GM2A, B2M, MRPL48, CAPN2, OMA1, POLR2D, POLR3E, ADAM17, POLR3K, GNS, UHMK1, TGFBR2, NIPBL, F5, VCAN, MPC1, GRIN2B, CYB561A3, APC, HEBP2, CHAF1B, LMOD2, WBP11, SYVN1, DNER, PLAC8, LARP4, FBXL4, AFF3, TEK, RAB11FIP2

Column: 9426204.f12.xlsx-B_Cellular_Component-Unnamed_12
Caption: Supplementary Table 3: sequences of primers used for RT-qPCR  Click here for additional data file
Genes (110): TIMP2, DLC1, CTSS, CXCR4, HEBP2, ITGAV, IGF2BP1, CLEC4C, BICD1, TGFB2, N4BP1, PVR, GAN, FPR2, CHD1, RAB22A, TRPS1, PRDX3, GOLGA8A, PRKD1, GJA1, SFPQ, RBM22, FGG, FOXO3, F2, MFSD8, PRKCI, ANO6, MRPL34, CRHBP, FAP, SF3B1, SNX4, PEX2, GOLGA8N, SORL1, CHAF1B, GNS, RPL3L, P2RY1, RPS24, EPHX2, TEK, ENPP1, TIMM17A, YWHAZ, KIF5C, MYLK, DCAF4, HMGA2, TRIM27, MYH10, CLDN12, KATNAL2, EIF4E, ANTXR1, TPR, RORA, NEK1, SMARCAD1, HMBOX1, HSP90B1, PSEN1, SYT9, TAPBP, ELOVL6, LANCL2, NADK2, NEDD1, RAB44, ELK3, TNRC6A, LMAN1, STS, OPHN1, EID1, HS6ST2, LGR5, KIF5B, HDAC8, SPOP, AGBL5, PURA, MAPK1, RAD21, ASH2L, AGBL4, EGFR, FGF13, TEAD1, CDYL, GTF2F2, SNRPD3, EVA1A, IER3IP1, VCL, RPS6KA6, VTI1B, HOXC10, POLR1F, PPBP, SHANK2, LRP6, RPL7, OIP5, DNAJC13, GM2A, SESTD1, KIF3A

Column: 9426204.f12.xlsx-B_Cellular_Component-Unnamed_13
Caption: Supplementary Table 3: sequences of primers used for RT-qPCR  Click here for additional data file
Genes (99): NR1D2, LIMA1, LTF, RABGEF1, BCAS2, CTSS, PUM2, STEAP2, SLC38A9, TNKS2, APC, MAN2B2, CAPN2, TIMP2, DST, MRPS30, SMU1, ENPP1, RPL3L, PRDM10, PSEN1, YWHAG, LMOD2, RAB38, ALKBH8, LIPA, CTSO, HS6ST2, EIF4E, CPNE3, SCAF8, GPC6, AGO3, ZSWIM6, MED6, CEP170, UBE2A, KLHL8, PCLO, CD58, PDGFB, LRPPRC, MRPL13, TRIM22, NRAS, TBCK, LLGL1, AUH, TGFBR2, KIF5B, RPL7, FPR2, GLS, PLD1, PIAS2, COX11, MYC, DCP2, SIN3B, CHEK1, RAB10, ERP44, EGFR, TEAD2, CNIH1, FKTN, PIKFYVE, EPN3, TYSND1, CLU, CALM3, HS2ST1, SGMS2, EEF1A1, DSN1, SEMA6A, IDE, PRDX3, SHROOM4, NUF2, PRPF40A, KIF3A, HMGB1, CAND1, CD44, ATG5, HLA-DQB1, PSMD1, NEDD1, HMBOX1, TMEM165, TIRAP, POC1B, SNX18, EPHB1, COL10A1, ABI2, WNK3, POLR2D

Column: 9426204.f12.xlsx-B_Cellular_Component-Unnamed_14
Caption: Supplementary Table 3: sequences of primers used for RT-qPCR  Click here for additional data file
Genes (97): MME, EEF1A1, RAB44, BARD1, PGK1, GLIPR1, GTF2H5, MTSS1, RAPGEF2, F5, SLC38A9, RPL7, ITGAV, GJA1, TUBB, ZNF207, EPHB4, HLA-A, TMED3, HADHB, NEK1, OPHN1, KIF1C, MRPL34, L2HGDH, PIAS1, FYCO1, BRCA1, RNF152, TNKS2, RRP8, PPP1CC, IDS, COIL, LMAN1, HLA-DPB1, SARNP, KNTC1, ZNF326, DCAF10, RORB, DAAM1, HS2ST1, FNBP1L, ACP6, CHEK1, SNRPD1, NUF2, SCN1A, STAG2, B2M, CALM1, MYO18A, CNST, TMEM165, KIF5B, YBX3, CAND1, PNRC2, SNAI1, KIAA0586, TTR, BBS7, EHD4, NRIP1, PLD1, TIMP2, PLG, MYLK, DLC1, MLEC, AAK1, SNX4, SNX18, IDE, VTI1B, PPP1CB, TCP11L1, MTDH, POLR3F, GOLGA8A, UHMK1, LLGL1, TSPAN14, DDX17, PEX13, SMAD2, TMED5, SNTG1, RAB33B, LANCL2, MAPK1, PIK3C3, STS, TRPS1, SPOP, ORC2

Column: 9426204.f12.xlsx-B_Cellular_Component-Unnamed_15
Caption: Supplementary Table 3: sequences of primers used for RT-qPCR  Click here for additional data file
Genes (85): COLGALT1, HIF1A, LSM11, GCOM1, SPOPL, CEP170, MAPK1, SASS6, BTRC, LLGL1, KIF3A, GLIPR1, KNTC1, SLC25A4, HLA-DQB1, GPC5, PSMC4, GM2A, BNIP3L, DLC1, SMARCAD1, TCP11L1, TRA2B, GJA1, F5, VPS53, MCM4, PRKACB, CLCN3, MAN1A2, TTR, OLR1, TIA1, RBM22, RUNX1T1, EXOC8, PDS5A, CD36, TPR, RPS6KA6, RAB2A, NHLRC2, GJB2, CMKLR1, HLA-DPB1, ARSB, CD302, POU2F1, VSTM5, PPP1CC, DDX17, POLR3G, BIRC5, ATXN1, CD9, ANXA11, EPHB1, MYO18A, PPBP, MFF, COIL, MCMBP, NHLRC3, CAND1, TMED3, SCN2A, CALM3, KRIT1, SCAMP1, MYC, NEURL1B, CHEK1, RNF152, KIF5B, AAK1, HIGD1A, BCL2L11, STRN, KCNB1, PDK3, PABPC1, POLR2D, DBT, RAP2B, HSP90B1

Column: 9426204.f12.xlsx-B_Cellular_Component-Unnamed_16
Caption: Supplementary Table 3: sequences of primers used for RT-qPCR  Click here for additional data file
Genes (82): RAB37, ROR2, HERC4, KIF1C, ITGAV, MYOZ3, RND2, RAD21, PPIA, BBS7, TUBB, TMED2, FGF13, ZYG11B, RHOT1, QPCT, ABCA5, VPS53, TEK, GM2A, CNST, APAF1, SRGAP2, POLR2F, PEX13, OLR1, KRIT1, STK10, PRMT2, ATP6V1C1, CD58, EPHB3, JUNB, ORC2, NSF, ZIC2, CALM1, CPNE3, IDS, CAPN2, POC1B, SNRPE, CNIH1, OIP5, PSMD1, PKD2, GPC4, IL7R, GLIPR2, BRD1, BMPR1A, RPL37A, BDNF, GJA1, HAUS3, MCU, PAG1, PSD3, COL25A1, KIAA0586, GOLGA1, TMT1A, CHEK1, RAB23, HDAC8, GRSF1, MAPK1, THBS2, SNX27, PDK3, CLASP2, KBTBD7, BCAS2, ATP5MC1, GCOM1, AMOTL1, CD164, NABP1, VTI1B, TP63, BNIP3L, RAB5A

Column: 9426204.f12.xlsx-B_Cellular_Component-Unnamed_17
Caption: Supplementary Table 3: sequences of primers used for RT-qPCR  Click here for additional data file
Genes (77): FGG, TIMP2, IL7R, ITGAV, MPC1, MAN1A2, TPPP, ARSB, CAPN2, HMGCS2, CD58, PRPF40A, GABRA2, LLGL1, MAPK1, TRIM27, GTF2F2, MYH10, ACVR1, TOPBP1, DLC1, SNRPB2, PEX26, SPTBN2, TMCO1, MCM6, CKAP2L, STEAP2, SASS6, GPC6, TAF4B, SMARCAD1, CPNE3, B2M, RAE1, RAB44, CEP170, SCAF11, ALPK3, DSN1, NFYA, MYO18A, STARD3NL, UBXN7, PRKACB, PSMD1, ATP6V1C2, ULK1, MCM4, POLR3K, DSE, USP6, TPR, MSTO1, MRPL13, DNER, SURF6, ZNF322, KIF1C, HIF1AN, PLRG1, TMED5, NIPBL, CD36, GABPA, CD47, PAFAH1B2, ENPP1, EIF4E, GPM6B, SAMD4A, IDS, TUBB, RAB37, RND3, INSR, CLU

Column: 9426204.f12.xlsx-B_Cellular_Component-Unnamed_18
Caption: Supplementary Table 3: sequences of primers used for RT-qPCR  Click here for additional data file
Genes (67): F5, NFAM1, RC3H1, COL23A1, RAB5A, VCL, ARSB, RAB6A, MT-ATP6, RPL28, LRRCC1, ENTPD1, OIP5, PITX1, TPPP, RAPGEF2, TOPBP1, TAF3, VTI1B, TSPAN14, AASS, CEP44, TP63, TMED5, RPS6KA6, MYOZ2, PPP2R2B, ANXA11, PLAAT3, MAPK1, NR1D2, ACTN1, MAP3K7, DNA2, LTF, TPD52, GABRA1, STAG2, IL16, GHSR, KLHL4, KCMF1, FRK, TMED3, RAE1, ITGAV, ALKBH1, B2M, ZNF326, STX7, TUBGCP4, NABP1, NSMCE2, GLIPR2, SNX6, CLASP2, RNF152, BCAS2, BICD1, COBL, CCSAP, CD33, TAPBP, NEK1, SMARCAD1, PPARGC1A, ABCA5

Column: 9426204.f12.xlsx-B_Cellular_Component-Unnamed_19
Caption: Supplementary Table 3: sequences of primers used for RT-qPCR  Click here for additional data file
Genes (56): ATG5, LIG4, RAB2A, FGG, CD33, BCL2, ORC6, SNRPD3, KLHL24, F2R, PLAUR, ATP9B, TMEM135, ZNF326, SH3GL2, CD177, GPC5, PPIA, POC1B, VTI1B, B2M, PRP4K, PPARGC1A, TMX3, GOLGA1, ITGAV, DCP2, CLASP2, MED4, CCSAP, STX7, ACTR3, PTPRN2, LRIF1, TMED2, ARSB, EPHA6, MCM6, PDK1, HAUS3, ZNF322, TPM3, FIGNL1, CDKL2, MEF2A, DNM3, PMPCB, RAP2B, RPL28, JUNB, TMEM33, CXADR, BICD2, CPNE3, SLC25A26, MME

Column: 9426204.f12.xlsx-B_Cellular_Component-Unnamed_20
Caption: Supplementary Table 3: sequences of primers used for RT-qPCR  Click here for additional data file
Genes (55): EPHB1, CXADR, MRPL3, F5, UHMK1, CD177, LRP6, SIGLEC14, NCOA1, PDK3, GPC4, KCNB1, CCDC38, PDHX, CEP170, FBXO32, PRKCI, TUBB, LRRCC1, DDX17, CD109, RAD21, OPTN, B2M, MPPE1, PAFAH1B2, SMARCE1, ARSB, HSPA2, TRIM22, RAB38, MFN2, TNPO1, RAB37, GTF2F2, HNRNPA1, HLA-DQB1, CLASP2, SLC11A2, CDYL, ANGPT1, DSE, MYBPC1, THAP6, UBD, RPS24, LARP4, DNA2, GABPA, TMEM192, NSF, AKAP11, TNS4, F2, ACER3

Column: 9426204.f12.xlsx-B_Cellular_Component-Unnamed_21
Caption: Supplementary Table 3: sequences of primers used for RT-qPCR  Click here for additional data file
Genes (57): ULK1, DNM3, CD93, TMED3, B2M, CYP1B1, GEN1, PTPRN2, TXNL4A, KPNB1, CD9, LRPPRC, ARFGEF1, TP63, CDKL2, WDR59, CD36, POLR1F, AICDA, WDHD1, SLC30A9, SCN1A, UGGT1, TMEM192, VTI1B, ACTN1, MRPL42, BDNF, AMACR, CCSAP, USP6, RAB27A, SH3GL2, TUBB2B, PPP1R12A, ABTB2, MUSK, F5, GSTK1, MED6, TMEM123, HLA-DPB1, BIRC5, COBL, PIAS2, SSX2IP, LRIF1, MLEC, CAV2, TSPYL1, EEF1A1, PLRG1, CDC50A, GPC6, NCOA1, POLR2F, ATP11B

Column: 9426204.f12.xlsx-B_Cellular_Component-Unnamed_22
Caption: Supplementary Table 3: sequences of primers used for RT-qPCR  Click here for additional data file
Genes (54): NSUN3, CCDC38, AGTPBP1, MRPL2, SMARCC1, AP3B1, RAB27A, INTS7, TSC1, SIGLEC14, HOMER2, TMED5, RUNX1T1, UHMK1, PRSS16, SMAD2, RBFOX1, TUBB2B, NHLRC3, ABCA5, PEX3, ERLIN2, RTN4IP1, KCNK12, SURF6, TPM3, SNX6, OLR1, PNRC2, STARD3NL, TRDN, NCOA2, KATNAL1, AGBL5, PAWR, APAF1, DNAJC3, MEF2A, CPNE3, HLA-DQB1, YWHAG, PHACTR2, ARSB, GTF2H5, SF3B1, SNRPB2, MYO18A, MKKS, PPP1R12A, SLC5A7, SRGAP2, CD93, RAB6A, KLHL9
